Paper: PMC5931210
Gene lists read by software from the paper's tables and supplementary files (Rummagene). Names were converted to human gene symbols, whatever the organism studied; row order is not kept.

Column: v1.xml-Table_2-N_63
Genes (25): ACAN ADAMTS4 ADAMTS5 ADIPOQ APLN BMP2 CCL20 CCL3 CCL3L1 COL1A1 COL2A1 CXCL1 CXCL3 CXCL6 CXCL8 IL1A IL1B IL6 LEP MMP1 MMP13 MMP3 MMP9 RETN TNF

Column: v1.xml-Table_3-Trait; v1.xml-Table_4-N_48; v1.xml-Table_5-Trait
Genes (27): ACAN ADAMTS4 ADAMTS5 ADIPOQ APLN BMP2 CCL20 CCL3 CCL3L1 COL1A1 COL2A1 CXCL1 CXCL3 CXCL6 CXCL8 IL1A IL1B IL6 LEP MMP1 MMP13 MMP3 MMP9 NFKB2 NFKBIA RETN TNF
